Paper: PMC3652285
Gene lists read by software from the paper's tables and supplementary files (Rummagene). Names were converted to human gene symbols, whatever the organism studied; row order is not kept.

Column: v1.xml-Table_3-Gene_ID
Genes (60): OAS1, DACH1, OLAH, MX1, IFI44, LRG1, AGFG1, CD74, RSAD2, HLA-DQB1, IFIT3, PTGS2, NAIP, VNN1, ISG15, XAF1, FOLR3, IL1R2, SIPA1L2, MMP8, CD24, NSUN7, HLA-DMA, HLA-DRB1, ANKRD55, OAS2, CMPK2, HERC5, CEACAM8, PMAIP1, TDRD9, IL1R1, PDGFC, HLA-DMB, TGFBI, OLFM4, HGF, HLA-DPB1, CDK5RAP2, IFIT2, IFIT1, GNLY, IFI44L, IFI6, HLA-DRA, GRB10, CEACAM6, LCN2, TCN1, EPSTI1, HLA-DQA1, ATP6V1C1, LTF, HLA-DPA1, THBS1, OAS3, IFIT5, GALNT14, PCOLCE2, SLC26A8
